Source: Rummagene, which extracts columns of genes from supplementary tables. Genes are given as human symbols even where the study used another organism, and not in the table's order.

Genes (5): CLC, GAPDH, CD68, LRRK2, CXCR1
Column: 13601_2018_Article_194.nxml--Name
Caption: Sequence Detection System (ABI) was used to perform qRT-PCR with SYBR Green chemistry. Table **2**  PrimersGAPDHLRRK2NRONCD3TryptaseCLCCXCR1CD68

Paper: PMC5846253
